Gene lists read by software from the paper's tables and supplementary files (Rummagene). Names were converted to human gene symbols, whatever the organism studied; row order is not kept.

Genes (5): ACTB GAPDH HSPA5 MANF TBP
Column: pyaf004.nxml-Table_1-Genes

Paper: PMC11808195
